Source: Rummagene, which extracts columns of genes from supplementary tables. Genes are given as human symbols even where the study used another organism, and not in the table's order.

Genes (7): IL1B, IL9, IL1A, IL6, IL17D, IL18, IL33
Column: ijms-18-02097.nxml--Gene_Symbol
Caption: out of 33 interleukins tested, only IL17D and IL33 could be considered as astrocyte-specific (**Table 5**)  List of interleukins that are constitutively expressed by normal mature human astrocytesIL17DIL33IL1BIL6IL9IL18IL1A

Paper: PMC5666779
